Gene lists read by software from the paper's tables and supplementary files (Rummagene). Names were converted to human gene symbols, whatever the organism studied; row order is not kept.

Genes (391): ABCC8, ADAM7, ADAMTS2, ADAMTS5, ADGRG2, ADGRG6, ADGRL2, ADORA2A, AEBP1, AGA, AGMAT, ALDH1A1, ALDH1L1, ALDH6A1, ALG10B, ALKAL2, AMHR2, AMIGO2, ANGPT1, ANGPTL2, ANKRD34C, ANKRD6, ANXA11, APELA, AREG, ARHGAP22, ARHGAP28, ARHGAP31, ARHGEF26, ARMC2, ARSJ, ATP2A1, ATP6V1C2, AVIL, BACE2, BAIAP3, BARHL1, BAZ1A, BBOX1, BCO2, BEND4, BMPR1B, BOC, BST2, BTC, C1GALT1, C1QL1, C1QL2, CALCB, CASP4, CAV1, CCDC13, CCER2, CCN1, CCN4, CD248, CD9, CDH9, CDK15, CENPV, CFAP206, CFAP77, CFP, CHODL, CHRDL1, CHRM1, CHRM5, CHRNA5, CHRNB4, CHST2, CIBAR2, CIMAP3, CKLF, CKM, CLDN11, CLEC10A, CLRN1, CMBL, CNIH3, COL12A1, COL13A1, COL18A1, COL19A1, COL23A1, COL28A1, COL5A1, COL5A2, COLQ, CRB3, CREB3L2, CREB5, CRH, CRISP1, CRYM, CSRP3, CTHRC1, CTXN3, CYP1B1, CYS1, DAB2, DAPK2, DCN, DENND2A, DGKH, DOC2B, DRC12, DRD5, DYTN, EDN1, EDNRB, EGLN3, ELMO3, ERBB4, ESRRB, ETNPPL, EYA2, FAM89A, FANCG, FBP2, FES, FGD2, FGF14, FIBCD1, FLNC, FLT4, FMO1, FN3KRP, FOXO1, FRK, FRMPD3, FST, FSTL4, GAD2, GAS1, GFRA3, GJC1, GLDN, GMIP, GNA14, GPC3, GPC4, GPC5, GPC6, GPR101, GPR39, GPR6, GPR83, GPR88, GPRC5B, GPRC5C, GPSM2, GPX6, GRB7, GSG1L, GSTA4, GUCA1B, H1-2, HAP1, HCRTR2, HEATR1, HES1, HMCN1, HR, HRK, HS3ST3B1, HSD11B2, HTR2A, IFI35, IFITM10, IGF2, IGFBP7, IL1RAPL2, IRF2, ITGB5, JAM2, KCNG1, KCNG2, KCNIP2, KCNS1, KCNS3, KIF26A, KIT, KLRG2, KRT81, LACC1, LAMA3, LCT, LHX9, LIMA1, LIMS2, LINGO4, LMO2, LMO7, LRAT, LRRC32, LYVE1, MAP3K6, MAPK4, MC4R, MEF2C, MET, MFNG, MISP, MKRN2OS, MLIP, MMP12, MMP14, MMP17, MMP2, MST1R, MUC15, MYBPC3, MYH13, MYH2, MYH8, MYL4, MYLK, MYO18B, NAB2, NECTIN4, NEK7, NET1, NETO1, NEUROD6, NFIA, NHLH1, NIBAN1, NMI, NNMT, NPPA, NPR1, NPY, NR0B1, NR1I4, NR2F1, NR3C2, NR4A3, NTF3, NTN1, NTS, NXPH4, OLFML3, ONECUT3, OTOS, OXTR, PABPC1L, PALMD, PAMR1, PAPPA, PAPPA2, PCDH20, PCDHA12, PCGF5, PCSK9, PDE11A, PDE1A, PDLIM5, PDZK1IP1, PELI2, PIEZO2, PIP5K1B, PKIB, PKNOX2, PLCH2, PLEKHA2, PLPP3, PLXND1, PM20D2, PODN, POSTN, PPL, PRDM16, PRKCG, PRM1, PROKR1, PROX1, PRPH, PRPS2, PRR33, PSMB9, PTGFR, PTGS1, PTH2R, PTPN22, PTPRK, PTPRT, QRFPR, RABL3, RASGRP1, RBKS, RBM20, RERG, RGCC, RGS16, RHBDL3, RHOJ, RNASE12, ROBO1, RPH3AL, RRAD, RUNX1, RUNX2, S100B, S100Z, SAA2, SAT1, SCML2, SCN7A, SCUBE2, SERPINB12, SEZ6, SHISA2, SHISA3, SHISA6, SIPA1L2, SKA3, SKAP1, SLC16A9, SLC17A8, SLC22A3, SLC35F2, SLC35F3, SLC4A4, SLC4A5, SLC7A11, SLC7A3, SLITRK1, SLN, SNTN, SNX31, SNX7, SNX9, SOSTDC1, SOX9, SPAG5, SPATA13, SPEM1, SPON1, SPP1, SST, SSTR2, ST18, STEAP1, STRA6, STXBP6, SYNPO, SYT6, TAFA4, TAGLN2, TBX5, TCF24, TCF7L2, TFF3, TG, TGFB2, TGFB3, TGM6, THBD, TIPARP, TMEM184A, TMEM200C, TMEM255B, TMPRSS7, TNC, TNFRSF11B, TNXB, TPBGL, TRABD2B, TRAF3IP3, TRAPPC3L, TRARG1, TRHR, TRPC7, TTC23, TTN, TUBB6, ULK4, UNC5B, URB2, UTS2B, VCAN, VIT, WFDC1, WIF1, WNT11, WNT4, WNT8B, XYLT1, ZIC1, ZIC2, ZIC4
Column: 41467_2018_5134_MOESM3_ESM.xlsx-Enriched_genes_per_cluster-Gene_Symbol
Caption: We found that the RGC population segregated into 40 clusters (Fig. **1**)  Supplementary Data 1

Genes (49): ATF6B, BAG1, BTF3, BUD31, C1D, CTCF, DDB1, DDX3X, EAPP, ELOB, ELOC, FUBP1, GTF2A2, GTF2H5, GTF2I, HDGF, HNRNPU, ILF2, JUND, KLF7, MEF2A, MLLT11, NME1, PCBP1, PCBP2, PGS1, PHF20, PIN1, POLR2J, POLR2K, RPL7, RPL7A, SAFB, SARNP, SKP1, SSRP1, TCEA1, TCEAL3, TCEAL8, TCF25, THRA, TSC22D1, TULP4, VBP1, XBP1, YBX1, YY1, ZNF148, ZRANB2
Column: 41467_2018_5134_MOESM4_ESM.xlsx-Lists-Housekeeping_TFs
Caption: within each category, see figure legend; TF IDs and NE are in Supplementary Data **2**  Supplementary Data 2

Genes (547): ABL1, ABT1, ADNP2, AFF3, AHR, ARID3A, ARID3B, ARID5B, ARNT, ARNT2, ASCC1, ASCL1, ATF1, ATF2, ATF3, ATF4, ATF5, ATF6, ATF7, ATM, ATR, BACH1, BACH2, BARHL2, BARX2, BAZ2B, BBX, BCL11A, BCL11B, BDP1, BHLHE22, BHLHE40, BHLHE41, BMAL1, BMAL2, BPTF, BRF1, BRF2, BTAF1, CAMTA1, CAMTA2, CARF, CBFA2T2, CBFA2T3, CBFB, CDK9, CDKN1A, CEBPB, CEBPG, CEBPZ, CIC, CLOCK, CREB1, CREB3, CREB3L1, CREB3L2, CREB5, CREBL2, CREM, CUX1, CUX2, DBP, DDB2, DDIT3, DEAF1, DMRTB1, DMTF1, DTX1, E2F1, E2F3, E2F4, E2F5, E2F6, E4F1, EBF1, EBF2, EBF3, EBF4, EGR1, EGR4, EID2, ELF1, ELF2, ELF3, ELK1, ELK4, ELL, ELOA, ELP2, ELP3, ELP4, EOMES, ERCC2, ERCC3, ERF, ESRRA, ESRRG, ETS2, ETV1, ETV3, ETV5, ETV6, FOS, FOSB, FOSL2, FOXG1, FOXJ1, FOXJ2, FOXJ3, FOXK1, FOXK2, FOXN2, FOXN3, FOXO1, FOXO3, FOXP1, FOXP2, FOXP4, GABPA, GABPB1, GABPB2, GADD45A, GATAD1, GFI1, GLIS1, GLIS2, GMEB1, GMEB2, GTF2A1, GTF2A1L, GTF2B, GTF2E1, GTF2E2, GTF2F1, GTF2F2, GTF2H1, GTF2H2, GTF2H3, GTF2H4, GTF2IRD1, GTF3A, GTF3C1, GTF3C2, GTF3C3, GTF3C4, GTF3C5, GTF3C6, GZF1, HBP1, HCLS1, HDX, HES1, HES5, HES6, HES7, HEY1, HIC2, HIF1A, HIF3A, HINFP, HIVEP1, HIVEP2, HIVEP3, HLF, HLTF, HMBOX1, HMGA1, HMGN3, HMX1, HOMEZ, HSF1, HSF2, HSF4, IKZF2, IKZF4, IKZF5, ILF3, INSM1, IRF2, IRF2BP1, IRF3, IRF8, IRF9, IRX1, IRX2, IRX3, IRX4, IRX5, IRX6, ISL1, ISL2, ITGB3BP, JARID2, JDP2, JUN, JUNB, KCNIP1, KCNIP2, KCNIP3, KCNIP4, KDM5B, KLF10, KLF11, KLF13, KLF16, KLF2, KLF3, KLF4, KLF5, KLF6, KLF8, KLF9, KLHL29, LHX9, LIN54, LITAF, LPP, LRRFIP1, LZTFL1, MAF, MAFB, MAFF, MAFG, MAFK, MAX, MAZ, MEF2C, MEF2D, MEIS1, MEIS2, MEIS3, MGA, MITF, MLLT3, MLLT6, MLX, MNT, MSC, MTF1, MTF2, MXD3, MXD4, MXI1, MYBL1, MYC, MYCBP, MYCN, MYEF2, MYNN, MYPOP, MYT1, MYT1L, MZF1, NAT14, NEUROD1, NEUROD2, NEUROG2, NFAT5, NFATC2, NFATC3, NFE2L1, NFE2L2, NFE2L3, NFIA, NFIB, NFIC, NFIL3, NFIX, NFKB1, NFKBIZ, NFRKB, NFX1, NFXL1, NFYA, NFYB, NFYC, NHLH2, NKRF, NME2, NPAS3, NPAS4, NR1D1, NR1D2, NR1H2, NR2C1, NR2C2, NR2E3, NR2F1, NR2F2, NR2F6, NR3C1, NR3C2, NR4A1, NR4A2, NR4A3, NR6A1, NRF1, NRG1, NRIP3, NRL, NUFIP1, ONECUT1, ONECUT2, ONECUT3, OSGIN2, PABPN1, PATZ1, PAX2, PAX6, PBX1, PBX2, PBX3, PBX4, PDCD7, PDS5B, PGR, PHF1, PHF13, PHF7, PHTF1, PHTF2, PINX1, PITX3, PKNOX1, PKNOX2, PLAG1, PLAGL1, PLAGL2, POLR2A, POLR2B, POU2F1, POU2F2, POU3F1, POU3F2, POU4F1, POU4F2, POU4F3, POU5F2, POU6F1, POU6F2, PPARD, PRDM10, PRDM15, PRDM16, PRDM4, PRDM5, PREB, PROX1, PTCH1, PTRH2, PTTG1, PURA, PURB, RARA, RARB, RARG, RAX, RBCK1, RBPJ, REL, RELA, RELB, REST, REXO4, RFX1, RFX3, RFX5, RFX7, RLF, RNF141, RNF25, RNF31, RORA, RORB, RRN3, RUNX1, RUNX1T1, RUNX2, RXRB, RXRG, SAFB2, SALL2, SATB1, SATB2, SCRT1, SCX, SHOX2, SIRT3, SIX3, SIX6, SLC12A8, SMAD1, SMAD2, SMAD4, SMAD5, SMAD9, SMYD3, SNAI2, SNAPC1, SNAPC2, SNAPC3, SNAPC4, SNAPC5, SOX11, SOX12, SOX4, SOX5, SOX6, SP1, SP2, SP3, SP4, SPDEF, SREBF1, SREBF2, SRF, STAT1, STAT2, STAT3, STAT5A, STAT5B, STAT6, STRN, TAF1, TAF10, TAF11, TAF13, TAF15, TAF1A, TAF1B, TAF1C, TAF2, TAF3, TAF4, TAF4B, TAF5, TAF6, TAF7, TAF8, TAF9B, TBP, TBPL1, TBR1, TBX2, TBX20, TBX3, TBX5, TCEA2, TCEAL1, TCEAL5, TCEAL6, TCEAL7, TCERG1, TCF12, TCF15, TCF19, TCF3, TCF4, TCF7L1, TDG, TEAD1, TEF, TFAM, TFDP1, TFDP2, TGS1, THAP1, THRB, TOPORS, TOX, TP53, TRAF4, TRPS1, TSC2, TSC22D3, TSC22D4, TSHZ1, TSHZ2, TSHZ3, TTF1, TTF2, TULP1, TULP3, UACA, UBP1, UBTF, USF1, USF2, VAX2, VEZF1, WWOX, YBX2, ZBTB1, ZBTB16, ZBTB17, ZBTB2, ZBTB20, ZBTB22, ZBTB24, ZBTB25, ZBTB26, ZBTB3, ZBTB33, ZBTB43, ZBTB48, ZBTB6, ZBTB7A, ZBTB7B, ZC3H8, ZDHHC15, ZDHHC16, ZDHHC5, ZDHHC7, ZEB1, ZEB2, ZFHX2, ZFHX3, ZFHX4, ZFP28, ZFP30, ZFP37, ZFP57, ZFP64, ZFX, ZIC1, ZIC2, ZIC5, ZIK1, ZKSCAN1, ZKSCAN3, ZKSCAN4, ZKSCAN5, ZNF106, ZNF112, ZNF18, ZNF219, ZNF292, ZNF319, ZNF394, ZNF423, ZNF445, ZNF568, ZSCAN12, ZSCAN2, ZSCAN21, ZSCAN22, ZXDC
Column: 41467_2018_5134_MOESM4_ESM.xlsx-Lists-Subtype_TFs
Caption: within each category, see figure legend; TF IDs and NE are in Supplementary Data **2**  Supplementary Data 2

Paper: PMC6050223
